Paper: PMC5310065
Gene lists read by software from the paper's tables and supplementary files (Rummagene). Names were converted to human gene symbols, whatever the organism studied; row order is not kept.

Column: 12864_2017_3549_MOESM7_ESM.docx-1-Abbreviation
Genes (5): UROD HMBS POR PPOX UROS
